Paper: PMC12754980
Source: Rummagene, which extracts columns of genes from supplementary tables. Genes are given as human symbols even where the study used another organism, and not in the table's order.

Column: 13075_2025_3690_MOESM3_ESM.docx-1-Gene
Genes (5): COL2A1, SGK1, ACAN, ADAMTS5, MMP13
